Gene lists read by software from the paper's tables and supplementary files (Rummagene). Names were converted to human gene symbols, whatever the organism studied; row order is not kept.

Genes (200): A1BG, A3GALT2, ABCA1, ABCB1, ABO, ACE, ACE2, ADA, AGT, AHI1, AHR, AHRR, AHSP, ALK, ANG, APC, APC2, APOB, APOE, APOL1, APP, AR, ARC, AREG, ASPM, ATM, ATR, AXL, BACH1, BAX, BCL2, BCR, BDNF, BRAF, BRCA1, BRCA2, BRD4, C2, C3, C5, C9, CAD, CAT, CCK, CCR2, CCR4, CCR5, CD2, CD28, CD34, CD36, CD4, CD40, CD44, CD5, CD68, CD80, CD86, CDK2, CDK4, CETP, CFTR, CLC, CR1, CRP, CXCR4, CYP1A1, CYP2D6, CYP2E1, CYP3A4, DAP, DBP, DDT, DFFA, DHFR, DKK1, DLX3, DMD, DMPK, DRD2, E2F1, EGF, EGFR, ESR1, FH, FLI1, FMR1, FOXO3, FOXO3B, FUS, GAL, GAP43, GAPDH, GC, GDNF, GFAP, GHRH, GPI, GRP, GSTM1, GSTP1, HGF, HGSNAT, HMGA1, HMGB1, HMGN1, HMGN2, HMOX1, HP1BP3, HPSE, HR, HRAS, HTT, IDH1, IGF1, IL2, INKA1, INKA2, JAK3, KRAS, L1CAM, LAT, LBP, LCAT, LDLR, LIG4, LMNA, LONP1, LPA, LPL, LRRK2, LTBP2, MAG, MAPT, MDM2, MET, MGMT, MIP, MITF, MUC1, MUS81, MYC, NADK, NF1, NF2, NGF, NHLH1, NLRP3, NPY, OTC, PAH, PARP1, PC, PCNA, PCSK9, PI3, PML, PMS1, POMC, PTEN, PTH, RAD51, RAD52, RAG1, RET, RPE, S100A4, S100B, SBDS, SBF1, SBF2, SET, SIRT1, SIRT6, SKI, SOD1, SOD2, SPARC, SPR, SRC, TAT, TBP, TCF4, TERT, TH, TNF, TP53, TREX1, TRIM5, TSC2, TTR, TWIST1, VHL, VIP, WRN, WT1, XDH, XIAP, XPA, XPC
Column: aging-15-205055-s001.xlsx-Aging_genes-Supplementary_Table_1_Top_200_aging-related_genes_identified_by_the_established_BioGPT-G-based_approach
Caption: BioGPT-G to rank genes according to their association with aging. The top 200 entries (**Supplementary Table 1**)

Genes (200): A2M, A3GALT2, A4GALT, A4GNT, AADAT, AAMP, AANAT, ABCA1, ABCA4, ABCA7, ABCB1, ABO, ACE, ACE2, ACHE, ADA, AGT, AHDC1, AHSP, AIDA, AIF1, AIFM1, AIM2, AIMP2, AIPL1, AIRE, ALK, APC, APOB, APOE, APP, AR, ASCL1, ATM, ATP1A3, ATP7A, ATR, BACE1, BACH1, BCL2, BDNF, BICD2, BRAF, BRCA1, BRCA2, BRI3, BRIP1, C2, C3, C5, C9, CAD, CAT, CBS, CCK, CCR2, CCR4, CCR5, CD34, CD36, CD38, CD4, CD40, CD44, CD68, CETP, CFH, CFTR, CLC, CNTF, COMT, CPE, CR1, CRH, CRP, CS, CTCF, CTH, CTSA, CXCR4, CYP1A1, CYP2D6, CYP2E1, CYP3A4, DARS2, DDT, DFFA, DHFR, DMPK, E2F1, E4F1, EGF, EGFR, EPHA1, EPHX1, FAS, FHIT, G6PC3, GAL, GAPDH, GC, GDNF, GFAP, GHRH, GPI, GRP, GSTM1, GSTP1, HCN1, HCN2, HCN4, HDAC6, HERC1, HERC2, HERC5, HGF, HIVEP1, HIVEP2, HIVEP3, HP, HTT, IAPP, IDH1, IHH, JDP2, JHY, KCNH2, KRAS, LCAT, LDLR, LPA, LPL, LRRK2, MAG, MANF, MBP, MDM2, MET, MIP, MTHFR, MUC1, NF1, NF2, NFIA, NGF, NHLH1, NLRP3, NOTCH1, NOTCH3, NPS, NPY, OTC, PACS1, PAH, PAM, PC, PCNA, PCSK9, PI3, PINK1, PML, PMP22, PPARG, PSAP, PSAPL1, PSD, PTEN, PTH, RAN, REST, RET, RPE, S100B, SAA1, SART1, SBF1, SBK1, SCN5A, SCN8A, SET, SIRT1, SNCA, SNPH, SOD1, SPARC, SRC, SRI, SV2A, TAT, TBP, TCF4, TH, TNF, TP53, TREM2, TREX1, TRH, TTR, VHL, VIP
Column: aging-15-205055-s003.xlsx-Age_related_diseases-Supplementary_Table_3_Top_200_genes_associated_with_each_of_14_age-associated_diseases_identified_by_BioGPT-G-based_approach
Caption: of top 200 genes by BioGPT-G associated with each of the 14 age-related diseases (**Supplementary Table 3**)

Genes (200): A3GALT2, ABCA1, ABCB1, ABCG2, ACE, ACE2, ACHE, AHRR, AHSP, AIF1, AIFM1, AIM2, ALK, ANG, APC, APOE, APP, ASCL1, ASNS, ASNSD1, ASPM, ATM, ATP1A3, ATP7A, AUH, BACE1, BACH1, BAX, BCL2, BCR, BDNF, BICD2, BIK, BMPR2, BRAF, BRCA1, BRCA2, BRI3, BRIP1, C2, C3, C5, C7, C9, CAT, CCK, CCR4, CCR5, CD34, CD4, CD40, CD44, CDKN2A, CFTR, CIC, CLC, CLN3, CNTF, COL7A1, COMT, CS, CTH, CXCR4, CYP2D6, CYP2E1, CYP3A4, DAP, DARS2, DHFR, DMD, DMPK, E4F1, EDF1, EFHC1, EGF, EGFR, EMB, EML4, EMP1, EMP2, EMX1, EPO, ETHE1, F5, F7, FH, FHL3, FIG4, FKBP10, FKBP5, FOXO3B, FREM1, FUS, G6PC3, GAL, GAPDH, GC, GDNF, GEN1, GFAP, GFI1, GHRH, GHSR, GJA1, GPI, GRP, GSTM1, HCN1, HCN4, HDAC6, HGF, HGSNAT, HIVEP1, HIVEP2, HMGB1, HTT, IDH1, IGF1, JHY, KCNH2, KIF5A, KRAS, LBP, LDLR, LIF, LPA, LRRK2, MAG, MBP, MDM2, MET, MIA, MIP, MITF, MUC1, MUS81, MUSK, MYC, NEIL1, NF1, NF2, NGF, NOTCH1, NPY, OLIG2, OPTN, OTC, PAH, PI3, PINK1, PML, PMP22, PMS1, PROX1, PTEN, PTH, RAG1, RAN, RELN, REST, RET, S100B, SARM1, SART1, SBDS, SCN1A, SCN4A, SCN5A, SCN8A, SCN9A, SET, SLIT2, SNCA, SNPH, SOD1, SORL1, SRC, STIM1, SUMO1, SURF1, SV2A, TAT, TBP, TERT, TH, THAP1, TNF, TP53, TREM2, TREX1, TRH, TRPA1, TRPS1, TRPV1, TTR, UCHL1, UHRF1, VHL, VIP, WT1
Column: aging-15-205055-s003.xlsx-Age_related_diseases-Unnamed_1
Caption: of top 200 genes by BioGPT-G associated with each of the 14 age-related diseases (**Supplementary Table 3**)

Genes (200): A3GALT2, ABCA1, ABCB1, ABCG2, ABO, ACE, ACE2, ADA, AGT, AHDC1, AHR, AHRR, AIM2, ALK, AMH, ANG, APC, APOE, APOL1, APP, AR, ASPM, ATM, ATP1A3, ATP1B1, ATP7A, ATR, AURKB, AVP, BARD1, BCL2, BCR, BDNF, BMP2, BMPR2, BRAF, BRCA1, BRCA2, BRIP1, BTRC, C2, C3, C5, CAD, CCR2, CCR3, CCR4, CCR5, CD19, CD2, CD22, CD24, CD33, CD34, CD38, CD4, CD40, CD44, CD46, CD47, CD5, CD55, CD59, CD80, CD86, CDK2, CDK4, CDKN2A, CDKN2B, CETP, CFTR, CIC, CKB, CKS1B, CLC, COMT, CRP, CTSA, CXCL12, CXCR2, CXCR4, CYP1A1, CYP1A2, CYP21A2, CYP2A13, CYP2A6, CYP2B6, CYP2C19, CYP2C9, CYP2D6, CYP2E1, CYP2J2, CYP3A4, CYP3A5, DBP, DCC, DDT, DHFR, DMD, DMPK, DPP4, E2F1, EBP, EGF, EGFR, EPHX1, EPO, F9, FGF23, FH, FHIT, FIG4, FLT3, FOXO3B, FSHR, G6PC3, GAL, GAPDH, GDNF, GHR, GNPTAB, GPI, GSTM1, GSTP1, HCK, HCN1, HGF, HGSNAT, HLTF, HLX, HP, HTT, IGF1, IHH, IL2, INKA1, INKA2, IREB2, JAK2, JDP2, JHY, KIT, KRAS, LCAT, LDLR, LPA, LRRK2, MDM2, MET, MIF, MIP, MTHFR, MUC1, MYC, NF1, NGF, NHLH1, NKG7, NLRP3, OTC, PAH, PCNA, PCSK9, PI3, PIK3CA, PINK1, PKD1, PKHD1, PML, PMP22, PNP, PPARG, PRL, PROK2, PROP1, PTEN, PTH, REST, RET, SBK1, SCN5A, SET, SNRK, SOD1, SPARC, SRC, TBP, TERT, TH, TLR4, TNF, TP53, TREX1, TRPV1, TTR, VDR, VEGFA, VHL, VWF, WT1
Column: aging-15-205055-s003.xlsx-Age_related_diseases-Unnamed_2
Caption: of top 200 genes by BioGPT-G associated with each of the 14 age-related diseases (**Supplementary Table 3**)

Genes (200): ABCA1, ABCA3, ABCA4, ABCB1, ABCC6, ABCG2, ABO, ACE, ACE2, ADA, AGT, AHR, AHRR, AIM2, ALK, ANG, APC, APOE, APP, AR, ASCL1, ATM, ATP7A, ATR, BACH1, BCL2, BCR, BDNF, BICD2, BMPR2, BPHL, BRAF, BRCA1, BRCA2, BTRC, C2, C3, C5, CAD, CAT, CBL, CBR3, CBS, CCK, CCR2, CCR3, CCR4, CCR5, CD14, CD2, CD34, CD36, CD38, CD4, CD40, CD44, CD5, CD68, CD80, CD86, CETP, CFTR, CIC, CLC, CNTF, COMT, CRH, CRP, CTSA, CX3CR1, CXCL12, CXCR2, CXCR3, CXCR4, CYBB, CYP1A1, CYP1A2, CYP1B1, CYP21A2, CYP2A13, CYP2A6, CYP2B6, CYP2C19, CYP2C9, CYP2D6, CYP2E1, CYP2J2, CYP2S1, CYP3A4, CYP3A5, CYP3A7, DHFR, EBP, EDF1, EGF, EGFR, EMB, EPO, ERBB2, ERBB3, ERBB4, ETHE1, F2, FH, FHIT, FKBP10, FKBP11, FKBP5, FLT3, FOXO3, FOXO3B, FOXP2, FOXP3, G6PC3, GC, GDNF, GFAP, GHRH, GHSR, GPI, GRP, GSTM1, GSTP1, HCN1, HCN2, HGF, HLCS, HLTF, HLX, HMGB1, HP, ICE1, IGF1, IL6, KCNH2, KCNQ1, KIT, KL, KRAS, LCAT, LDLR, LPA, LPL, LRRK2, MBP, MDM2, MET, MGMT, MIP, MMP9, MPO, MUC1, MYC, NF1, NGF, NHLH1, NLRP3, NOTCH1, NPY, OTC, PAH, PC, PCNA, PCSK9, PGF, PI3, PINK1, PML, PMP22, PPARG, PROX1, PTEN, PTH, REST, RET, SBF1, SBK1, SCN5A, SET, SOD1, SPARC, SRC, SRI, STAT4, SV2A, TBP, TERT, TH, TLR4, TNF, TP53, TREX1, TRH, TRPV1, TTK, TTR, VEGFA, VHL, VIP, WT1
Column: aging-15-205055-s003.xlsx-Age_related_diseases-Unnamed_3
Caption: of top 200 genes by BioGPT-G associated with each of the 14 age-related diseases (**Supplementary Table 3**)

Genes (200): ABCA1, ABCB1, ABCG2, ABO, ACE, ACE2, ADA, ADM, AFP, AGT, AHCY, AHR, AHRR, AIM2, ALB, ALK, AMH, ANG, APC, APOE, APOL1, APP, ASCL1, ATM, ATP7A, ATP7B, BACH1, BARD1, BCL2, BCR, BDNF, BICD2, BLM, BMPR2, BPHL, BRAF, BRCA1, BRCA2, BRI3, BRIP1, C2, C3, C5, C9, CAD, CAT, CBS, CCK, CCR5, CD19, CD2, CD22, CD34, CD4, CD40, CD44, CD46, CD5, CD59, CD80, CDA, CETP, CFTR, CIC, CLC, COL1A1, COL1A2, COL7A1, COMT, CP, CRP, CTH, CXCL12, CYP1A1, CYP1A2, CYP21A2, CYP2A13, CYP2A6, CYP2B6, CYP2C19, CYP2C9, CYP2D6, CYP2E1, CYP2J2, CYP2S1, CYP2W1, CYP3A4, CYP3A5, CYP3A7, DBP, DDT, DHFR, DMPK, EBP, EDA, EGF, EGFR, EMB, ERBB2, ETHE1, F2, F3, F5, F8, F9, FAS, FH, FHIT, FIBIN, FIG4, FOXO3B, G6PC3, GAL, GAPDH, GDNF, GFAP, GSTM1, GSTP1, HCN1, HCST, HGF, HGSNAT, HIVEP2, HLTF, HLX, HMGB1, HP, ICE2, IFNAR1, IGF1, IHH, IREB2, JAK2, KIT, KRAS, LBP, LCAT, LDLR, LFNG, LPA, MDM2, MET, MIF, MIP, MUC1, MYC, NF1, NHLH1, NOTCH1, OTC, PAH, PCNA, PCSK9, PEMT, PHB1, PI3, PINK1, PML, PPARG, PRL, PROP1, PROS1, PROX1, PTEN, PTH, RET, RPE, S100B, SAMHD1, SART1, SBDS, SBF1, SBK1, SET, SIRT1, SMAD4, SOD1, SPARC, SRC, SRI, SRY, SV2A, SV2B, TAT, TBP, TERT, TF, TH, TLR4, TNF, TP53, TRH, TTK, TTR, USE1, VHL, VWF, WT1, WWOX, WWTR1
Column: aging-15-205055-s003.xlsx-Age_related_diseases-Unnamed_4
Caption: of top 200 genes by BioGPT-G associated with each of the 14 age-related diseases (**Supplementary Table 3**)

Genes (200): ABCA1, ABCG2, ACE, ACE2, AGT, AHR, AHRR, AIM2, ALK, ANG, APC, APOE, APP, ASCL1, ATM, ATP7A, ATR, BARD1, BCR, BDNF, BICD2, BIK, BLID, BLM, BMPR2, BNIP3, BPHL, BRAF, BRCA1, BRCA2, BRIP1, BTRC, C2, C3, C5, C9, CAT, CCL2, CCN1, CCN2, CCR2, CCR4, CCR5, CD14, CD2, CD28, CD34, CD36, CD4, CD40, CD44, CD5, CD68, CD80, CDKN2A, CDKN2B, CFTR, CIC, CLC, CNTF, COL1A1, COL1A2, COL3A1, COL4A3, COL4A5, COL7A1, CX3CR1, CXCL12, CXCR2, CXCR3, CXCR4, CYP1A1, CYP2E1, CYP2J2, CYP3A4, DFFA, DPP4, EBP, EDA, EDF1, EGF, EGFR, EMB, EPO, ERBB2, ERBB3, ETHE1, F5, FAP, FGF23, FGFR1, FHIT, FHL5, FIG4, FKBP10, FKBP11, FKBP5, FLT3, FOXC1, FOXC2, FOXO3, FOXO3B, FOXP3, GDNF, GFAP, GFI1, GPI, GRP, GSTM1, GSTP1, HCFC1, HCN1, HCN2, HCN4, HGF, HLTF, HLX, HMGB1, HP, HTT, ICE2, IDH1, IFNAR1, IGF1, IHH, INKA1, INKA2, IREB2, IRF5, JAK2, JHY, JUND, KCNH2, KIT, KL, KRAS, LPA, LRRK2, MET, MIF, MIP, MITF, MMP2, MMP9, MUC1, NF1, NGF, NHLH1, NKG7, NLRP3, PAH, PCNA, PDGFA, PDGFB, PDGFRA, PDGFRB, PI3, PINK1, PKHD1, PML, PMP22, PPARG, PTEN, PTH, PTK7, RESP18, REST, RET, RPE, SART1, SBF1, SBK1, SET, SMAD4, SOD1, SPARC, SRC, SRF, SRI, SRY, STAT4, STAT6, TBP, TERT, TF, TGM1, TH, TLR4, TNF, TP53, TPO, TREX1, TRH, TTF1, TTK, TTN, TTR, VEGFA, VHL, WT1
Column: aging-15-205055-s003.xlsx-Age_related_diseases-Unnamed_5
Caption: of top 200 genes by BioGPT-G associated with each of the 14 age-related diseases (**Supplementary Table 3**)

Genes (200): AAMP, ABCA1, ABCB1, ABCG2, ACE, ADA, AGT, AHI1, AHR, AHRR, AIM2, ALK, APC, APOE, APP, AR, ARC, ASNS, ATM, ATP1A3, ATP7A, AVP, BCL2, BDNF, BHMT2, BLID, BMPR2, BRAF, BRCA1, BRCA2, BRI3, BRIP1, BTRC, C2, C3, C5, CA2, CCK, CCR2, CCR5, CD2, CD36, CD4, CD40, CD44, CETP, CFTR, CIC, CLC, CNTF, CRH, CRP, CTSA, CYP1A1, CYP1A2, CYP21A2, CYP2A13, CYP2A6, CYP2C19, CYP2C9, CYP2D6, CYP2E1, CYP2J2, CYP3A4, DBP, DDT, EGF, EGFR, ERBB2, ERBB3, ERBB4, ETHE1, F2, F5, FABP2, FABP4, FABP5, FAS, FGF21, FGFR1, FH, FHIT, FOXO1, FOXO3, FOXO3B, FOXP2, FSHR, FTO, G6PC2, G6PC3, GAL, GC, GCGR, GCNA, GDNF, GFAP, GHRH, GHSR, GIP, GIPC1, GIPR, GIT1, GLP1R, GLUL, GNB3, GPC3, GRP, HCFC1, HCN1, HCN2, HCN3, HERC1, HERC2, HERC4, HERC5, HGF, HIP1, HIP1R, HLTF, HLX, HP, HTT, IDH1, IGF1, IHH, INS, IRS1, JAK2, JDP2, JHY, KCNH2, KCNQ1, KIT, LAT, LDLR, LEP, LPA, LPL, MAOA, MAX, MC3R, MET, MIF, MIP, MITF, MOBP, MORC1, MYC, NGF, NHLH1, NLRP3, NPY, NPY2R, NR0B1, OLIG2, PAM, PCSK9, PGC, PI3, PMS1, POMC, PPARD, PPARG, PPARGC1A, PRL, PTEN, PTH, PYY, RET, SBDS, SBF1, SBK1, SCN2A, SCN4A, SCN5A, SCN8A, SCN9A, SF1, SIRT1, SIRT6, SKI, SRC, SRY, STAT3, SURF1, SV2A, TAT, TBP, TCF4, TF, TG, TH, TNF, TRH, TRPV1, UHRF1, URGCP, VGF, VHL, VIP
Column: aging-15-205055-s003.xlsx-Age_related_diseases-Unnamed_6
Caption: of top 200 genes by BioGPT-G associated with each of the 14 age-related diseases (**Supplementary Table 3**)

Genes (200): ABCA1, ABCB1, ABCG2, ACE, ADAMTS10, ADAMTS13, ADAMTS3, ADAMTS4, ADAMTS5, ADAMTS8, AGT, AHR, AHRR, AHSA1, AHSG, AHSP, AIM2, ALK, AMH, APC, APOE, APP, AR, ATM, ATP7A, BACE1, BACH1, BCL2, BCR, BDNF, BMP2, BMP4, BMPR2, BRAF, BRCA1, BRCA2, BRI3, C2, C3, C5, CAD, CAT, CCK, CCR2, CCR5, CD2, CD34, CD36, CD4, CD40, CD44, CD5, CD68, CDK4, CFH, CFTR, CLC, CNTF, COL10A1, COL11A1, COL11A2, COL17A1, COL1A1, COL1A2, COL22A1, COL27A1, COL2A1, COL3A1, COL4A1, COL4A2, COL4A3, COL5A1, COL6A1, COL7A1, COL8A1, COL9A1, COL9A2, COMT, CRP, CS, CTH, CTSA, CTSH, CXCL12, CXCR2, CXCR4, CYP2C9, CYP2E1, CYP3A4, DHFR, DMP1, EDF1, EGF, EGFR, EMB, F9, FAIM2, FGF2, FH, FHIT, FHL3, FHOD1, FIG4, FKBP10, FKBP11, FKBP14, FKBP15, FKBP1A, FKBP5, FKBP6, FKBP7, FKBP8, FUS, G6PC3, GAPDH, GDF6, GDNF, GFAP, GHRH, GHSR, GPI, GSTM1, GSTP1, HCFC1, HDAC6, HGF, HIP1R, HIRA, HIVEP1, HIVEP2, HLX, HMGB1, HTT, ICE1, ICE2, IDH1, IGF1, IHH, IL6, IVD, KCNH2, KL, KRAS, LBP, LCAT, LDLR, LOX, LRP5, MDM2, MET, MIA, MIF, MIP, MMP2, MMP9, MUC1, MYC, NF1, NGF, NLRP3, NOTCH1, OARD1, OPTN, OTC, PCNA, PCSK9, PIK3CA, PINK1, PMP22, PPARG, PTEN, PTH, REST, RET, SAA1, SART1, SBF1, SBK1, SIRT1, SLIT2, SOD1, SPARC, SRC, SRI, SRY, STAR, TAT, TBP, TERT, TLR4, TNF, TP53, TREX1, TRPV1, TTR, VEGFA, VHL, VWF, WT1, WWOX
Column: aging-15-205055-s003.xlsx-Age_related_diseases-Unnamed_7
Caption: of top 200 genes by BioGPT-G associated with each of the 14 age-related diseases (**Supplementary Table 3**)

Genes (103): AHRR, ALK, APC, APOBEC3A_B, APOE, APP, ATXN8, BAGE, BAGE3, BAGE4, BAGE5, BMP2, BMP4, BMPR2, BRCA1, C3, CCK, CCL4L1, CCR5, CD44, CFTR, COL1A1, COL1A2, COL2A1, CRH, CRP, CXCL12, CXCR4, CYP3A4, DHFR, DISC1, DMP1, DUX1, DUX3, DUX5, EGF, FGF23, FHIT, FKBP10, FKBP11, FKBP5, G6PC3, GC, GHRH, GTF2H2C_2, HGF, HIP1R, IGF1, IGH, IGK, IGL, IHH, INTS3, ITGA2B, KIR2DL2, KIR2DL5B, KIR2DS3, KIR2DS5, LDLR, LILRA3, LOC102723475, LOC102724594, LOC102724652, LOC107983987, LRP5, MACF1, MET, MIP, MUC3B, MUC8, MYC, NF1, NGF, NHLH1, OR8U8, OR8U9, OR9G9, PIERCE2, PINK1, PMP22, PPARG, PRL, PTEN, PTH, PYDC5, RBM14, RBMY1C, RET, SDIM1, SMIM43, SPARC, SRC, TAS2R33, TAS2R36, TAS2R45, TH, TNF, TRA, TRB, TRD, TRG, VDR, VHL
Column: aging-15-205055-s003.xlsx-Age_related_diseases-Unnamed_8
Caption: of top 200 genes by BioGPT-G associated with each of the 14 age-related diseases (**Supplementary Table 3**)

Genes (200): A2M, A3GALT2, A4GALT, A4GNT, AANAT, ABCB1, ABCG2, ABO, ACE2, ACHE, AHDC1, AHI1, AHR, AHRR, AHSG, AHSP, AIDA, AIF1, AIFM1, AIM2, AIMP2, AIPL1, ALK, APAF1, APC, APOE, APP, AR, ASCL1, ASNS, ASNSD1, ASPM, ATM, ATP1A3, AURKB, BACE1, BACH1, BARD1, BCL2, BCR, BDNF, BIK, BMPR2, BPHL, BRCA1, BRCA2, BRI3, BRIP1, C2, C3, CAT, CCK, CCR5, CD34, CD4, CD40, CLC, CNTF, COMT, CXCR4, CYP1A1, CYP1A2, CYP2D6, CYP2E1, CYP3A4, D2HGDH, DAO, DARS1, DARS2, DAXX, DBH, DDT, DHFR, DOHH, DPH1, DSP, DTX1, E2F1, E4F1, EDF1, EGF, EGFR, EPHA1, EPHX1, EPO, ERBB2, ERBB4, ETHE1, EYS, FH, FLT3, FOXO3B, FOXP2, FUS, G6PC3, GAL, GAPDH, GC, GCNA, GDNF, GFAP, GFI1, GHRH, GPI, GSTM1, GSTP1, HCN1, HDAC6, HGF, HTT, IAPP, ICOS, IDH1, IDS, IHH, JDP2, JHY, KCNH2, KIF5A, KIT, LDLR, LPA, LRRK2, MANF, MET, MIF, MIP, MITF, MORC1, MUS81, MYC, NF1, NGF, NPS, NPY, NQO1, OLIG2, OPTN, OTC, PAH, PC, PCNA, PCSK9, PDC, PGC, PHB1, PI3, PIN1, PINK1, PLD2, PML, PMP22, PMS1, PMS2, PPARG, PRL, PROP1, PROX1, PSD, PTCH1, PTEN, PTH, PTK2B, PTK7, PTPRH, RAN, RELN, REN, REST, RET, RGS4, RPE, SCN2A, SCN5A, SCN8A, SET, SIRT1, SKI, SNCA, SNPH, SOD1, SRC, SV2A, TAT, TBP, TF, TH, THAP1, TNF, TP53, TREX1, TRH, TRPA1, TRPC1, TRPS1, TRPV1, TTR, UCHL1, VHL, VIP
Column: aging-15-205055-s003.xlsx-Age_related_diseases-Unnamed_9
Caption: of top 200 genes by BioGPT-G associated with each of the 14 age-related diseases (**Supplementary Table 3**)

Genes (200): ABCG2, ABO, AHRR, AIM2, AIMP1, ALK, ASMT, ASNS, ASPM, ASXL1, ATM, AUH, AURKB, BARD1, BCAT1, BCL2, BCOR, BCR, BICD2, BMPR2, BRAF, BRCA1, BRCA2, BRIP1, BTK, BTRC, CBFB, CBL, CBX5, CCN1, CCN3, CCN4, CCR4, CCR5, CD177, CD19, CD2, CD22, CD33, CD34, CD4, CD40, CD44, CD47, CD5, CD59, CD74, CD99, CDK4, CFH, CFTR, CIC, CX3CR1, CXCL12, CXCR2, CXCR3, CXCR4, DFFA, DMPK, DNMT3A, DTX1, EBP, EDF1, EGF, EGFR, EML4, EMP1, EMP2, EPO, ERBB2, ERBB3, ERBB4, ERG, EZH2, F5, F8, FAIM, FANCA, FEM1B, FGFR1, FH, FHIT, FHL3, FHL5, FHOD1, FIP1L1, FLT3, FLVCR2, FOXM1, FOXO1, FOXO3B, FOXP1, FUS, G6PC3, GATA1, GATA2, GDNF, GFAP, GFI1, GHR, GPI, GPIHBP1, HCK, HCN1, HCST, HGF, HGSNAT, HIP1R, HLTF, HOXA9, ICMT, IDH1, IL6, IRAK4, IREB2, IRF8, JAK2, JHY, JUND, KIT, KL, KRAS, LPA, MAF, MCFD2, MCL1, MCPH1, MET, MIP, MITF, MLH3, MLIP, MLKL, MLLT3, MLPH, MN1, MPL, MPO, MSH4, MSMB, MST1R, MSTO1, MUC1, MUS81, MUSK, MUTYH, MYC, NF1, NF2, NFAT5, NFX1, NHLH1, NKG7, NLRP3, NOTCH1, NOTCH2, NRAS, PDGFA, PDGFB, PDGFRA, PDGFRB, PF4, PI3, PMF1, PMFBP1, PML, PMP22, PMS1, PMS2, PRL, PTEN, PTH, PUM1, RET, SBF1, SET, SF3B1, SHH, SKI, SRC, SRY, STAT1, STAT3, STAT5A, STAT5B, STIL, STIM1, STIM2, STIP1, TERT, TF, TFG, THYN1, TNF, TPO, VEGFA, VHL, VWF, WBP2NL, WT1
Column: aging-15-205055-s003.xlsx-Age_related_diseases-Unnamed_10
Caption: of top 200 genes by BioGPT-G associated with each of the 14 age-related diseases (**Supplementary Table 3**)

Genes (195): ABCG2, ACE, ACE2, AGT, AHR, AHRR, AIDA, AIM2, AIMP1, ALK, AMH, ANG, APC, APOBEC3A_B, ATXN8, BAGE3, BCL2, BCR, BDNF, BICD1, BICD2, BIK, BMP4, BMPER, BMPR1A, BMPR1B, BMPR2, BPHL, BRAF, BRCA1, BRCA2, BRIP1, BTRC, C5, CAT, CCR4, CCR5, CD34, CD4, CD40, CFTR, CIC, CNP, CRH, CXCL12, CXCR2, CXCR4, CYP1A1, CYP1B1, CYP2D6, CYP2J2, CYP3A4, DHFR, EDA2R, EDAR, EDARADD, EDC3, EDF1, EGF, EGFR, EHBP1, EMB, EPHX1, EPO, ERBB2, ERBB3, ETHE1, EVL, F5, FGF23, FGFR1, FHIT, FHL3, FHL5, FKBP10, FKBP11, FKBP5, FLT3, FOXC2, FOXO3B, G6PC3, GATA4, GC, GCA, GCNA, GDNF, GFI1, GHRH, GIT1, GNAS, GNB3, GRHL3, GRP, HCFC1, HCN1, HCN2, HCN4, HGF, HIF1A, HLTF, HLX, HP, HTT, IRAK4, JAK2, JDP2, JHY, JRKL, JSRP1, JUND, KCNH2, KIT, KL, KRAS, LPA, MET, MIP, MLH3, MLPH, MYC, NF1, NFAT5, NGF, NHLH1, NOTCH1, NPY, NR0B1, NR2E3, PAH, PDGFA, PDGFB, PDGFRA, PDGFRB, PGC, PGF, PI3, PIERCE2, PKHD1, PMP22, PMS1, PPARG, PPARGC1A, PRL, PTEN, PTH, PTK7, PVR, REL, REN, RESP18, REST, RET, REV3L, RGS4, SBF1, SBK1, SET, SKI, SMAD3, SMAD4, SNPH, SPARC, SRC, SRF, SRI, SRY, STAT4, STIM1, SV2A, SV2B, TBP, TGM1, TH, TNF, TPO, TPR, TRANK1, TRH, TRPC1, TRPC3, TRPC4, TRPC5, TRPC6, TTF1, TTK, TTN, TTYH1, UHRF1, VEGFA, VEGFC, VENTX, VHL, VIP, VWF, WT1
Column: aging-15-205055-s003.xlsx-Age_related_diseases-Unnamed_11
Caption: of top 200 genes by BioGPT-G associated with each of the 14 age-related diseases (**Supplementary Table 3**)

Genes (113): ABCG2, ADA, AHRR, ALK, APC, APOBEC3A_B, APP, ATXN8, BAGE, BAGE3, BAGE4, BAGE5, BCR, BRCA1, C2, C3, C5, CAT, CCK, CCL4L1, CCR2, CCR4, CCR5, CCR6, CD14, CD19, CD2, CD22, CD226, CD28, CD34, CD4, CD40, CD44, CD5, CD68, CD80, CD86, CFTR, CRH, CRP, CXCR3, CXCR4, CYP2C9, CYP2E1, CYP3A4, DHFR, DISC1, DUX1, DUX3, DUX5, EDF1, EGF, EGFR, FHIT, FOXP3, G6PC3, GAGE2B, GAGE2C, GAGE2D, GAGE4, GAGE5, GAGE6, GAGE7, GAGE8, GHRH, GPI, GTF2H2C_2, HLX, ICOS, IFNAR1, IHH, IL2, IL6, INTS3, JHY, KIR2DL2, KIR2DL5B, KIR2DS2, KIR2DS3, KIR2DS5, LOC102723451, LOC102724594, LOC102724652, LOC107983987, MACF1, MIF, MIP, MUC1, NGF, PIERCE2, PTH, PYDC5, RAG1, RBM14, RBMY1C, RET, SDIM1, SMIM43, SOD1, SRC, STAT4, TAS2R33, TAS2R36, TAS2R45, TNF, TRA, TRB, TRD, TREX1, TRG, TRH, VHL
Column: aging-15-205055-s003.xlsx-Age_related_diseases-Unnamed_12
Caption: of top 200 genes by BioGPT-G associated with each of the 14 age-related diseases (**Supplementary Table 3**)

Genes (187): A3GALT2, AAMP, ABCA1, ABCB1, ABCC6, ABCG2, ABO, ACE, ACE2, ADA, AGT, AHR, AIM2, APC, APOE, APP, ARC, ASNS, ATM, ATP7A, BACH1, BDNF, BMPR2, BRCA1, BRCA2, BRI3, C2, C3, C5, CAD, CCK, CCR5, CD2, CD34, CD36, CD4, CD86, CDK4, CDKN2A, CDKN2B, CETP, CFTR, CLC, CRH, CRP, CYP1A1, CYP1A2, CYP21A2, CYP2A13, CYP2A6, CYP2B6, CYP2C19, CYP2C9, CYP2D6, CYP2E1, CYP2J2, CYP2S1, CYP3A4, DDT, DHFR, DMPK, DPP4, EGF, EGFR, EMP2, EPO, ERBB2, ERBB3, ERBB4, ETHE1, FABP2, FABP4, FHIT, FIG4, FIGLA, FOXO1, FOXO3, FOXO3B, FOXP2, FOXP3, FTO, G6PC2, G6PC3, GAL, GC, GCGR, GDNF, GFAP, GHRH, GHSR, GIP, GIPR, GIT1, GK, GLP1R, GLUL, GPC3, GPI, GRP, GSTM1, HCN1, HERC1, HERC2, HERC5, HGF, HIP1, HIP1R, HIPK2, HLTF, HLX, HP, IAPP, IDH1, IGF1, IHH, INKA1, INKA2, INS, INSL3, INSR, IREB2, IRS1, JDP2, JHY, KCNQ1, KIR2DS2, KIR2DS3, KIR2DS5, KIT, KRAS, LAT, LCAT, LDLR, LEP, LILRA3, LPL, MET, MIP, MITF, MUC1, MYC, NGF, NHLH1, NPS, NPY, OGT, OTC, PAH, PC, PCNA, PCSK9, PDC, PEMT, PGC, PI3, PMP22, PMS1, POMC, PPARD, PPARG, PPARGC1A, PRIM1, PRL, PTEN, PTH, PYCR1, PYY, RET, RPE, SCN5A, SHBG, SIRT1, SOD1, SPARC, SRC, SURF1, SV2A, TAT, TBP, TCF4, TCF7L2, TH, TNF, TRH, TRPV1, TTR, VHL
Column: aging-15-205055-s003.xlsx-Age_related_diseases-Unnamed_13
Caption: of top 200 genes by BioGPT-G associated with each of the 14 age-related diseases (**Supplementary Table 3**)

Paper: PMC10564439
